Paper: PMC10930531
Gene lists read by software from the paper's tables and supplementary files (Rummagene). Names were converted to human gene symbols, whatever the organism studied; row order is not kept.

Column: cancers-16-00997.nxml-Table_7-Target
Genes (6): BCL2 FLT3 SELE IL3RA CD33 XPO1
